Paper: PMC9632963
Source: Rummagene, which extracts columns of genes from supplementary tables. Genes are given as human symbols even where the study used another organism, and not in the table's order.

Column: Table_1.docx-0-Kinase_h
Caption: MET, VEGFR2, MERTK and FLT3 (IC50 = 68, 46, 14, 8.6 nM, respectively) ( **Supplementary Table 1**)  Click here for additional data file
Genes (16): FLT3, FRK, MST1R, YES1, TXK, FLT1, MKNK2, AXL, MAP3K13, MERTK, KDR, ITK, HIPK4, MET, FLT4, RET

Column: Table_1.docx-3-Gene
Caption: MET, VEGFR2, MERTK and FLT3 (IC50 = 68, 46, 14, 8.6 nM, respectively) ( **Supplementary Table 1**)  Click here for additional data file
Genes (7): EGFR, BRCA1, AXL, FLT4, FLT3, PALB2, APC
